Paper: PMC9877416
Gene lists read by software from the paper's tables and supplementary files (Rummagene). Names were converted to human gene symbols, whatever the organism studied; row order is not kept.

Column: Table_2.xlsx-Sheet1-Overlapping_DEGs
Caption: 882 OAGs were differentially expressed between normal and tumor samples ( Figure 3A ; **Table S2**)  Click here for additional data file
Genes (503): CYP2W1, SCN1A, ACTC1, SLC22A12, COLGALT2, CXCL14, TSPEAR, CCDC13, IHO1, GAGE2C, NAALAD2, TCEAL2, MEPE, ALDH3B2, NTM, PRELP, HTR2C, SLC39A4, CLEC2L, ALKAL2, BPIFB1, PPP2R2B, GSC, SFRP5, HMGA2, SLC5A5, PXDNL, DLX1, VCAN, CFTR, PGAP4, TNNT2, ACP7, WNT3A, ZNF610, DRD5, ANKFN1, DLX5, SRD5A2, B4GALNT4, NAT16, TWIST2, OLAH, P2RY4, SNCG, MDGA2, CST2, NPY1R, CFAP92, SLC44A5, RXFP4, RPL39L, GAGE12D, ROBO2, DPF1, MCHR1, EFNA5, ABCC8, MMP3, TNFSF4, DUSP15, LGALS14, SLC22A8, GPR160, COLEC12, TMEM61, PHGR1, SOX2, UCN2, RBP2, PLCH2, KCTD8, KCNJ9, ODAM, GPM6A, HOXC13, TP63, GRIK2, GRM8, LILRA3, KREMEN2, PAX2, RSAD2, POU2AF3, TAFA3, ENTPD3, GRM5, KRT20, TRPC4, TMEM163, HOXC4, ZNF492, BRINP3, ATP13A4, PAEP, DCAF8L1, REG1B, PRTG, SEC14L5, RSPH14, FRMD3, BSPRY, AK8, PLXNB3, VSIG1, NTNG2, GPAT2, VAT1L, CRISP2, ZIM2, DIRAS1, BFSP2, PGGHG, SEZ6, CIMAP3, ERVFRD-1, HOXD3, HAS2, ADAM32, SH2D5, SULT4A1, GAGE4, KCNT1, OPRPN, FAM9A, CAND2, VCX3A, CLIC6, CALN1, SSX5, CALCA, SLC4A1, OR2W3, RET, LPA, ADAM12, SH3GL3, IRGM, LRP8, HGF, DCDC2, XAGE5, LAMP5, TNFRSF18, ANKRD22, MLIP, PCDHB8, SOSTDC1, UGT8, ADAM11, FCGR2C, CHODL, ST6GAL2, CDH12, PITPNM3, PTK7, RTL9, SDK1, GAL3ST2, SHC4, BPIFA2, EDA2R, SPATA18, OTOP3, NUDT11, ASCL1, FOXD3, CRYBA2, SPMIP9, LYZ, ZCCHC12, RIMS2, GHRHR, GABRB1, OR56B4, UTS2, NAA11, SLC6A3, FAXC, STMN3, KCNK12, AGPAT4, LILRA4, ZNF385D, EPCIP, KSR2, SAGE1, VEGFD, CALML3, DPYSL4, ELOVL4, RBBP8NL, COL11A1, TNNI2, ADGRB2, COL9A3, GP2, SLC24A5, STK31, LRRD1, CTAG1B, IRX2, GUCA2A, WDR87, SSX3, ARHGEF38, PDX1, B4GALNT1, KIF5A, GALNT13, UBE2U, CDH9, TESC, DAND5, COL4A6, SYT5, CKMT2, CTXN1, CEACAM3, CHGB, PRIMA1, TMEM132B, RHCG, GPC2, HTRA3, CREB3L1, MISP, BTNL3, SLC30A3, CLDN18, CCDC28B, TYRP1, DUOX2, GAGE1, SDK2, GNAZ, REG3A, PRSS21, LUZP2, SMYD1, CRABP1, SYT8, SORCS3, TFF1, BRINP2, ENO3, GCG, WNK2, PLPPR4, KRT86, UGT1A10, TACSTD2, SOX9, FOXE1, SLC51B, LGI1, DPY19L2, CFAP107, LRRC19, TM4SF19, DNAH3, PCDHGA4, MAGEA9B, PEG3, SCGB3A1, EPCAM, GRIK4, NLRP14, GAGE12J, FABP6, OPN4, HOXD1, TBX18, PRR15L, MUC5B, PSAPL1, CNR1, SLC46A2, FAM171A2, PCSK1, IGSF11, LKAAEAR1, CPA4, FGF23, SLC14A2, RIBC2, POPDC3, TUBA4B, FUT2, NCAM1, GAGE2D, DPT, SMIM32, SIM1, SLC6A14, CXCL5, NGFR, PLK5, HBE1, LIN28A, CDHR4, USH2A, XIRP2, DDN, OVOL1, GDF10, JSRP1, SP8, TEX101, RGPD8, NELL1, NWD2, CADPS, PAGE5, NECTIN4, WT1, TMEM63C, LCNL1, NKAIN2, DUOX1, KCNJ6, SOHLH2, BARX1, TMPRSS5, PDE6A, COL22A1, ZNF711, RTL5, PIP5KL1, PNMA5, KCNH2, PTHLH, TRIM31, ISL2, CEACAM5, ZG16B, AP3B2, SMTNL2, DMBT1, BIRC7, NRCAM, LOXL4, TLCD3B, NRXN1, PGC, CACNA1E, CA9, SPTA1, PLPP4, IL33R, BMP5, KLHL35, SCTR, DLX2, RHOXF2B, XG, SPATA31C1, KCNN1, HTR1D, FEZF1, FCGBP, POU3F2, MAPK15, LEP, HAVCR1, ADAM21, NEFM, SLC7A14, GABRR1, RPL10L, DLK1, COL7A1, NLRP4, GBA3, TRPV4, ATP8A2, ARHGAP44, PLEKHD1, DKK3, JPH1, NEGR1, MAGEC2, COL6A6, AMN, KCNJ11, C1QL1, CATSPERT, GAGE8, DIRAS2, TMEM45A, FZD9, ALDH3A1, ACTN2, UNC13A, NXF2, GDF1, HBD, SPEG, SCUBE2, ZNF208, TRIM58, EMX2, SLC34A1, DIAPH3, MYL4, KRT81, C5orf46, SPDEF, FLNC, ATP6V1B1, NPPB, HOXD11, DYDC1, H3C10, ECEL1, COL21A1, DYNLT2B, TUBA3C, HOXA6, SLC3A1, TMC4, FAM3B, CST1, FRRS1L, MAEL, KEL, INSL6, FKBP10, DYNC1I1, SPINT1, GAGE2B, PDE6C, ACAN, ADGRL1, NRXN3, SBSPON, S100A14, EYA1, COL10A1, BAGE, KIF1A, ADAMTS20, ENPP6, SULT2B1, OXT, CFAP61, NTS, SPART, IBSP, CEACAM7, FOXQ1, FCGR2B, PGAM2, SLC38A5, PPBP, SERTAD4, SI, POU2F3, MFAP3L, ATP1A2, STXBP5L, FMN2, C1orf116, SCARA5, CT83, MT1E, HTR3B, ANXA13, CHST4, MAFA, PCSK2, CMKLR2, NPHS1, CCL13, S100A1, CSDC2, ATP10A, RNF17, C9orf152, SMCO2, SLC5A1, GAGE2A, NOVA1, ZNF285, COL9A2, HOXA7, CALB1, MCOLN3, AHSP, MROH2B, PRR5-ARHGAP8, NXF3, BPIFA1, MT1M, AMY2A, CYP2C19, SMIM24, KIRREL2, GRIA2, KIAA0319, HCAR1, MMP12, GNAO1

Column: Table_6.xlsx-RiskScore_high_VS_low_DEG_DESeq-DEGs
Caption: A total of 2,502 DEGs (p < 0.05, |log1.5 (fold change)| > 1, **Table S6**  Click here for additional data file
Genes (2303): DAB2, KRTAP10-6, MYF6, PPDPFL, MMP7, PCDHA5, NXPH4, CYS1, PROKR1, NLGN4X, CFAP251, AQP6, MT1F, TSKS, RFPL4B, HSD3B1, SHD, BPIFB1, FZD7, CASKIN1, MYL3, PLA2G4D, MAGEA8, OSM, GRM1, ALDH3B2, GDF2, NLRP2, SLC8A2, TRIM6, ERCC6L, SLC22A24, DZIP1L, STC2, THRSP, KRT20, TGFA, CFHR3, CLEC4M, P3H2, CEP55, PCDH20, HHIPL2, DRD1, RGPD8, SERPINE2, COL4A5, CSTL1, CLSTN2, STAC, CFAP107, MBOAT4, CAPN8, RIMKLA, FBP2, DUSP4, NCCRP1, ZNF536, S100A8, MMP20, VEGFD, SEL1L3, ANKS1B, IGLON5, CCSER1, SYT13, HBE1, RIMS3, FAM124A, DNAH7, ACTN2, HSPB6, CHST5, TRPV6, CDH3, ELOVL7, CFAP90, ADRB2, C4BPA, SORD, DUSP15, PRAME, LPAR3, CLDN14, GARNL3, ADGRF4, ABCB11, MMP12, CCDC178, NAT2, SPHK1, OR7D2, NR0B1, CSAD, DYNC2H1, HCN4, PCDHAC2, RNF182, ACP4, SPRR3, ZNF880, TSPY1, COBLL1, ADRA1D, DRC11, PTAFR, CT45A3, ACR, VWA3B, CLXN, ASB4, LHFPL5, WNT5B, FAT2, CRLF2, GAGE4, C1QL4, GLDN, DNAH10, CALCA, IL13RA2, NUGGC, LDOC1, IGFN1, TSPAN15, LAMA1, SPANXB1, ARHGEF38, PNMA3, SLC13A5, IL6, EID3, HSPA12A, PCDHGA9, PLBD1, CUX2, ISM2, NKX3-2, HGFAC, SAXO4, DPEP1, CDC20B, CELF6, CHST4, ATP1A2, CCDC141, RHBG, VSTM4, DLGAP1, DDN, SLC22A12, LECT2, BEND6, HBQ1, GPAM, LPA, HEPN1, VCX, GABRQ, ERBB4, MAGEA4, KRTAP5-6, MPPED1, COL8A2, TTK, PDZD7, ADGRF1, CACNA2D3, NRSN1, GRM3, MUC13, RHO, FANCD2, BAGE, PDGFD, ATP10A, FAM178B, DKK1, AFP, NDP, SERPINB3, EPHB2, CACNA2D1, REN, ELFN1, STAC2, RASGEF1A, CA12, LINGO2, ACSM5, ELFN2, NAA11, KCNE2, TREML1, PDE4C, ENPP5, PACRG, SLC16A9, MUC1, TPRG1, TEX15, PAGE2B, TERB2, ZNF43, C19orf33, IL12RB2, HOXA1, FMO3, CHRNA5, WNT2, MAGEA6, CRP, UGT1A8, CNTNAP1, HAPLN1, P2RX6, PCDH10, OSR2, NQO1, ENTPD3, CENPA, NKAIN2, MT2A, FNDC11, RPRM, PGA3, RAD51, POU2F3, ASPNAT, PRR5L, SH2D5, S100A2, COL21A1, SAMD13, MMD, GABRB3, GCNT3, DLX4, ANXA8, INSL3, C5orf58, KIF3C, NLRP4, HACD1, TRDN, B3GALT1, LRRC3, COLEC12, REG3G, NDRG1, TMEM51, TNFRSF11B, SLC7A10, DGKB, HCAR2, CIB2, ARMC9, CYP4F2, NKAIN1, CH25H, FRAS1, SOHLH2, GADD45A, HEPACAM, CYSRT1, DAAM2, SACK1A, BEAN1, CNR1, DLX2, TNNC2, UPB1, TMEM63C, CDH4, PTCHD1, MISP, EFHC2, PFKP, PCDHA6, DSG1, KCNJ16, LAYN, HOXD11, ZNF578, PAGE1, GALNT17, SACK1F, MYCL, MME, PAGE4, ESRRG, ALX1, SLC29A2, C6, MS4A1, TFF2, KRT15, RAET1E, IKBKE, ZG16B, RBMY1J, IGFL2, H2AC11, ATG9B, ZPLD1, KBTBD12, ENTPD2, SPACA1, KRT7, RNF133, RASGRP2, NOVA1, CXCL8, VGLL3, ZNF883, ZNF287, IL11, ZNF439, IAPP, DGKG, CALB1, RTL1, MYOC, PRTN3, GBGT1, PDE5A, MPZ, ZSCAN10, SLC7A13, PLA2G7, SELENOM, MAMSTR, CORO6, KLK3, FOXD1, NUDT11, SLC13A3, SERPINB4, DUSP9, CCDC146, PRR27, GABRA5, IFIT1, DLL3, DMBT1, SPACA6, HOXB9, BACE2, SYCE1L, RBM20, FIBCD1, GTSF1, GRHL3, SSX3, BOLL, SYNDIG1, SBSN, ASPHD1, PAEP, LIF, UCHL1, PYCR1, GPRC5A, CCL26, VSIG10L, NPHP4, GRM6, ST18, KLRC2, FOXP3, NUF2, KISS1R, ZNF695, SLN, MT1E, OLFM3, SNAP91, CIMIP2A, MYBL2, MMP3, CILP2, SAMD12, PF4, PRRX2, PPM1H, CSGALNACT1, SLC25A42, TTLL7, FTHL17, SMTNL2, ASB5, DRAXIN, SOWAHA, TNNC1, MYLK2, UMODL1, TDRD9, PLEKHB1, APCDD1, FAM86B2, SKA1, KCNE4, SLC6A19, COX7B2, ZG16, TKTL2, GJA3, SFTPB, ECEL1, DOK6, KIF5A, GABRB1, ZNF385D, EREG, C9orf152, CACNA1G, GPR17, OLIG3, SLC22A4, RIPPLY2, PCDHA10, DCAF8L1, ZNF711, DNASE1L3, FABP5, CCL20, CBX2, TGIF2LY, CBARP, HPSE, KCNF1, GRM5, SLC35F3, RNFT2, ACTN3, NEB, AHNAK2, EPHA7, FZD1, ATP8A2, CXorf49B, IRX2, IFNG, RDH16, BCL2L15, POPDC3, GRP, SFRP2, DNAH9, TCN1, CSMD1, KY, XKR3, GRIN2D, TMSB10, FOLR3, SAGE1, LCN2, FCER1G, CASTOR2, CT45A1, CCDC74B, GRIP1, SLC6A2, PRAMEF1, LAMA3, PPP2R2B, DNAAF11, POU2AF3, FCGR1A, RAB3IL1, HS6ST3, PLD5, TMEM45A, KLK4, NOS2, MGAM2, SLC22A9, PDE6A, NCAN, DUOXA2, DCAF12L1, SH3GL3, SHISA9, MAGEA10, SLC29A4, PAPPA, RASSF9, VCX3B, FABP4, PLPPR3, CADM2, TOX, C1orf116, TMEFF1, FMN2, CCL13, ADAM28, CNTNAP5, ADGRB2, C11orf86, CHCT1, CABP4, SLC6A17, HS3ST6, TRPA1, BAAT, HSPB3, RYR1, NKX2-8, HOXA2, CASP5, TKFC, SGPP2, GPR85, PRAMEF6, DNMT3L, SLC22A1, TRPV2, DLX1, CATSPERZ, SEZ6, DQX1, TMPRSS7, AGMO, PCLO, SCG2, MCEMP1, CYP2E1, S100B, FGF5, CEACAM19, KRT19, ADD2, CDH17, C2CD4A, GABRR3, THBS4, EGFL6, HHATL, KCNJ8, FHOD3, ALAS1, HOXB7, ANKRD1, MARK1, NDN, GAGE8, CELF4, PTPRQ, FRMD5, EPO, SACK1B, TC2N, CBLN2, AMACR, HCAR3, CTSG, NEFM, FAM186B, SOHLH1, ISL2, GADD45G, NBPF4, VWDE, PTGS1, LRFN2, GPC4, HOMER3, TM4SF1, OR1F1, FOXE1, GAD1, VAX1, ALDOA, FBN2, VSTM2L, DYDC2, EPHA6, ADGRD1, NXF2, CDKL2, PCDHGB2, RGS17, NPAP1, L1CAM, MYO16, CALHM3, CATSPER1, RUNDC3A, HOXD1, BASP1, IGSF5, SLC7A11, DEFA1B, PROZ, LYG2, LPAR2, HES2, CREG2, TPX2, HNRNPCL1, SOSTDC1, UNC13A, CPA5, CLDN10, CDX2, PCDHA7, LRRC69, SLC6A12, SEMA3C, SNCA, TAFA4, RAB42, PTPRN, TRPM5, G6PC1, TH, BICC1, IL1A, TREML2, C10orf105, OR7C1, TPSAB1, TXLNB, KYNU, C6orf141, SPATA31C1, IGF1, CASR, IFI27L2, ORC6, CYP4F12, PRR11, BEST3, TM6SF2, GPRIN1, MCOLN3, GLYAT, C12orf75, SQSTM1, EFHD1, GLIS1, CLEC2L, TMEM220, GSTM2, ACP3, SLC4A11, CCDC170, KCNN1, HOXA6, GSC, FITM1, LOX, KCNE5, IGSF11, ADAMTS12, SLC22A8, AFM, CTTNBP2, GINS1, NFE2, IL2RA, SLC36A2, SULT4A1, ELOVL3, PTPRE, RCL1, DLK1, PEBP4, LDLRAD1, FUT3, RNF212, SLC38A11, SLC24A5, VGF, CBY2, TIMP4, EPHB3, TYRP1, OLFM4, GSDME, CNTNAP4, SHCBP1, FAM81B, PHLDA2, CDC20, RRAD, SLC44A4, RXRG, DUOXA1, SPAG17, RDH8, C5orf46, DEPDC7, TXNRD1, CTSV, DBN1, KHK, ACTBL2, SCUBE2, OPRPN, TMEM156, LETM2, CNTN5, ZNF98, MITF, GAGE2A, CCN6, ZNF727, SLCO1B3, GPAT2, RGS9BP, ZNF860, CHRNA6, CYP2C9, TMEM61, GJB7, FXYD2, TRIP13, CCDC169, LAMC2, CNGB3, ITGA3, PMFBP1, SERHL2, HAMP, RASGEF1C, GDPD2, GAGE13, CTAG2, PRSS22, NCAPG, DIAPH3, PANX3, CLVS2, SLC39A4, ADAMDEC1, LRRC66, TWIST1, MPP2, TMEM54, SLC38A1, SLCO6A1, HS3ST4, C1GALT1C1L, PKD1L3, INPP5J, BRDT, ULBP2, ATP2C2, SLC16A5, HOXB8, HK2, PRPH, XAGE1B, CCDC177, HORMAD1, SPTA1, GAL3ST1, KCNK2, TFDP3, TNFAIP6, MGAT5, ITIH5, CFAP61, HBG2, FAM227A, SERPINA4, CA14, FAM131C, AVIL, KCTD8, ABR, SLC52A3, PSORS1C1, LMO1, CHGB, KIR2DL4, MTMR8, GCM1, MRGPRX2, COL7A1, GABBR2, GAGE2C, AKR1B10, DPPA4, FPR2, MST1R, SLC6A15, NTS, SLC10A1, PLGLB2, BMPR1B, PADI1, TMIGD1, SLC6A7, RTL3, CCNA2, NPR3, UNC13C, LRRIQ1, HSPB7, CARD9, FCHO1, CHI3L2, HPX, IL23R, CCK, CHRFAM7A, PLA2G4A, DOC2A, JSRP1, RHBDL3, DDX4, CTSE, CAVIN4, SPP1, SULT1B1, BEX1, TMEM163, BTN1A1, GUCA1B, SMYD1, DCAF4L2, KIRREL2, ZNF208, HEATR9, KIF4A, AMHR2, DKKL1, UGT1A7, KEL, LCN6, SPESP1, PLCD3, APBA2, CYP2D6, DRC10, RHBDL2, GDPD3, GNRH2, ATP1A3, MYRIP, PNMA2, CHIA, SH2D3A, CCNJL, CHD5, VCX3A, FREM1, SOX2, OR56A3, DHRS2, CLEC4G, PKIB, CCDC136, HRH2, SEC14L2, FLNA, S100A11, ZNF648, PMAIP1, SYT5, MAGEB6, GJB3, FUT8, ADH4, MATK, RASSF8, C16orf96, MAGEB16, PCDHA3, HENMT1, SPATA17, GUCA2A, IL20RB, PRRX1, PABPC5, KBTBD11, SLC25A47, GOLGA6B, CDCP1, ZNF714, CNDP1, PLEKHH2, GREB1, CALML5, MAGEB2, CEP15, PRKG2, GCGR, EYA4, PHEX, PAGE2, ANKRD30A, SULT2B1, DHDH, ANO3, CHIT1, B3GALT2, CLDN11, PRRT4, SNCB, RGS20, MAP3K15, PASD1, TNR, SEMA3A, SCN1A, TMEM72, CPVL, CARMIL1, SLC5A5, ENO2, LRRD1, RIPPLY1, CDO1, ACSM2B, MMP1, NHERF4, GLB1L3, MYH7B, CHRM1, HOXC6, CYP8B1, BOP1, FOXL2NB, RNF17, CMYA5, EGF, HPDL, ZNF488, LGALS7B, ZFP57, POSTN, FMOD, MACIR, AMZ1, LGR5, XKR6, SLC24A3, TRIM72, TREM1, DNAH3, FCHSD1, DSC1, KCNU1, HLF, SLC7A1, PDE4D, NALF2, PAGE5, RBMY1B, KRTAP4-1, CDSN, ARL14, SEMA3E, CHRNA4, TTR, LRP4, LUZP2, PDCD1, SMOX, PRTG, KRTAP10-4, UBE2C, KCNQ3, CSAG1, UNC13D, CLDN2, TMEM150C, CFAP96, PCYT1B, DAPL1, ALOXE3, SEMA6A, RTL8B, MAGEA11, SIGLEC15, ZNF215, FBLN1, APLP1, SPARCL1, PPP1R14C, KCNH6, CSF3, S100A6, ABCC1, TP53TG3B, CXCL13, SVOP, CLSTN1, ZNF676, GALNT7, TSLP, SAXO1, RBMY1A1, ESR1, SGO1, KRT4, TUSC3, ZNF280A, MTCL3, PGM5, PGGHG, PAK5, MYCBPAP, IL27, HAP1, CCR10, GDF1, SLCO1A2, ART3, SSTR3, MAP9, GSTP1, HLA-DQB2, SLC16A3, ACE2, ASCL1, FA2H, BHMT, COL28A1, RBM46, MUCL1, PKP3, SCN5A, STPG3, BUB1, ARFGEF3, ZNF385B, COL11A1, AARD, GRM7, SSUH2, ITGA2B, CTNNA2, RBMY1E, ADIPOQ, NLRP6, CDT1, LRP12, VEPH1, LPO, LCAT, KLHL4, DEPDC1B, TDRD5, LHX8, SPINT3, MAB21L2, DCAF4L1, KCNK10, CCDC196, DNAH8, MFAP5, CDKN1C, KHDC1, RAB36, MTFR2, CCL7, CDH12, EXOC3L4, AOX1, MAGEA12, LRRC7, MROH8, CARD14, TMEM100, SSX5, TMED3, PROM1, NRG2, KLK6, IL17RD, CCDC110, ZNF85, ADAMTS14, AWAT1, SMARCD3, SMPDL3B, ZDHHC13, CD164L2, LY6K, EPHX4, CHST11, MT3, RFX4, CSAG3, CALB2, P2RY4, ADAM23, EXO1, EZHIP, PDE6B, CYP19A1, COL4A3, EFNA3, EPS8L3, PRPS1L1, PTHLH, PLA2R1, GCSAML, TCP10L, SMIM45, MYH3, RALYL, ULBP1, CXCR2, NAT16, KCNK4, PRSS12, NOTUM, PKM, CRISP3, CLSPN, MT1B, TPTE, CRACD, GBX2, BNC2, TUBA3E, UBE2U, CCDC28B, PKIA, OLAH, CCT6B, NLRP5, SPINT1, SCG3, HNRNPCL2, PCSK1N, TRPM3, IHO1, UPK1B, COL23A1, KIF1A, LMOD2, CYBA, DYNLT4, TEDDM1, MT1M, LHB, B4GALNT1, KCND2, STAB2, DMKN, SIX3, CDH6, CNTN4, G6PC2, RTN1, NLGN1, SLC34A2, FRMD3, GAP43, ZNF99, CDH11, EDDM3A, SLC6A6, CYP2C8, SPRED3, EPHA10, NDRG4, RNF24, PCDHA1, CIMIP2C, UGT1A3, ASCL2, PCNX2, TSPO2, XAGE5, JHY, SLC6A13, DPF1, ASZ1, TANC2, TNC, EPB41L1, LYPD6B, KCNMB2, ALPI, HOXB13, CXCL5, RFX6, JAKMIP3, GPR83, COXFA4L2, CYP1A1, CBLN3, CELA3A, CHRNA7, CLDN8, ADORA1, TMEM151A, NTRK2, CES5A, FAM133A, VCY, ACSL6, SLC9A2, GPR156, MLXIPL, RAET1G, AMIGO2, AP1M2, MYEOV, EYA1, KLHL35, RAG1, BCAN, AGR2, ZNF93, ZNF681, NOX1, CDH22, ARHGAP28, ENO1, GABRG3, CLEC5A, SLC22A3, BMP4, SLC5A12, ANKFN1, ACADL, CACNA1I, S100A9, NTM, SLC13A2, TRPC3, ZNF556, ACSS1, AKAP14, HEPACAM2, SLC12A1, LINGO4, SNCG, HOXD10, CYP2B6, NMNAT2, ECM2, NEFL, SSX4, OR2C1, TTC39A, FCN3, PFKFB4, ADGRE3, F3, CREB3L1, CABYR, TTC36, NANOS3, GPR119, TM4SF19, SCEL, GAGE2D, SLC1A5, FMO4, FAM90A1, EVX1, TCEAL2, DNASE1L2, SLC16A12, GFRA1, AKAIN1, GAS2L3, LRTM3, FZD10, PTGDS, LYPD1, ORC1, MT1A, DNAAF4, CDH19, CALCR, MMP14, BSND, IMPDH1, TRPM6, IFT56, IGFALS, TOR4A, DEFB132, CDCA2, LMAN1L, IGF2BP3, FGF21, NPTX2, ANXA3, SH2D7, RANBP3L, MAGEA3, HMSD, LCNL1, UPK2, COL22A1, IGF1R, DNAJC6, TKTL1, ADRA2C, DAB1, SYNGR3, SDR16C5, ANKRD33, DNER, ACOT11, MMP8, KRT13, CCDC74A, FCGBP, DSG2, IL20RA, MAGEB1, PLEKHG4, SLC26A9, CHODL, RPP25, CCR9, HSD17B13, NUTM2F, ALOX5AP, LAIR2, DNM1, AGXT2, SEC31B, RHOF, DUOX2, HFM1, UROC1, LSAMP, ZP1, SLC5A11, SLC15A2, IGSF9B, TMEM40, OSMR, C1QTNF3, RAP1GAP2, DIRAS2, CSF3R, SLC38A5, GATM, OR52N2, ST6GAL2, KCNS1, CELA3B, OR8A1, TMEM207, LCN15, SLC11A1, SLC7A7, DLGAP3, TENM4, CCDC78, GDNF, NUP210L, IGSF1, NKAIN4, GALR3, ATP6V0D2, FAM153A, PAK3, NEFH, EVC2, PREX2, RUMY4, NCEH1, POF1B, CLCNKB, PLAC8, CMA1, ANXA8L1, KLHL30, SLC25A21, NOG, GSTM1, CFAP57, MSX2, PTCHD4, GAGE12J, RAP1GAP, CHST8, TUBA4B, RHOV, FFAR3, HILPDA, PTTG1, EPHA8, AMBN, ATP13A4, WNT3A, RIIAD1, TRIM74, FANK1, TUBAL3, UGT1A10, AFF2, GULP1, FOXN1, SPOCD1, PRSS33, ZMYND12, DCAF12L2, GPX3, FABP3, MROH7, SLC1A2, GRIN3B, EGLN3, KLC3, PAX9, CRISP2, LPAR1, LYPD6, ARSI, COL16A1, SEMA6D, ANKRD30B, GALNT12, PKD2L1, ST6GALNAC4, EPHB6, NRXN1, KRT39, REG3A, KLKB1, SUN3, B3GNT4, CPA4, DGKK, FGF3, ALDH3A1, GAB4, IL20, PLAAT1, CRCT1, MYH7, GPR84, SPOCK3, SBK2, RBM11, AKR1B15, TULP2, MRC1, LRRC36, SLC25A24, POU3F2, IGSF3, TNIP3, KIF2C, ASPA, DCX, CATSPERE, LIPJ, TRPM1, VGLL1, SLC28A3, CYP27A1, GLUL, TGIF2LX, IGF2BP1, HAPLN4, DRC5, A1BG, SV2A, JPH3, HYAL4, RCOR2, TESC, FSCN2, GSDMC, APCDD1L, RIMS2, HS3ST5, DMP1, FGF11, ELAPOR2, C10orf90, VSIG1, NMRK2, BRSK2, RGMB, ZNF391, KLK13, RASL10B, AK8, SOX11, GUCA2B, BATF, EFHB, PLAC1, PEX11G, TEX38, ANO2, PIMREG, PRAMEF2, TCP11, DLX6, MYL4, TMEM158, CIDEA, ASNS, CFAP74, MEDAG, SMR3A, PPFIA4, GPRIN3, EDIL3, CDCA8, CHMP1B, P2RY6, ERICH4, MS4A8, C18orf54, BDKRB1, CRYAA, ADAMTS5, CNGA1, RDM1, LRP2, KRT14, GABRA3, MTNR1A, UBASH3B, OVOL2, RGS2, MUC15, TRNP1, OSBPL10, FABP6, ADGRG3, THSD1, CDKL1, LIMCH1, GAGE12D, CTNNA3, PBK, MEP1A, ARHGDIG, FDCSP, ZNF816, ADRA1B, PLPP2, AMPH, ALDH2, ZNF239, B3GALT5, PLB1, SGCG, DGKI, GLYATL1, CLDN6, BTNL8, B3GNT7, PGA5, CHADL, CCDC13, ARL9, HES4, MYBPHL, LIN28B, GRIA2, OPN4, GPR50, PITPNM3, CYP4A11, EPHA5, MUC6, KCNJ13, OLFML2B, SMAD9, PCDHGA3, PRY2, SOCS2, RGSL1, GIPR, GLP1R, PCDHA12, ADAM22, MFSD2A, CYP3A4, PPP1R3G, TKT, RNF39, SELENBP1, PLA2G1B, PGLYRP2, ARK2C, CYP2D7, TSPAN5, PMEPA1, MYO3A, AKR1B1, AREG, TRPC1, ABCB5, HOXA7, TMC5, MSC, ISYNA1, MAGEC2, HR, MAGEC1, C1QTNF12, TPPP2, CIMAP3, MAP7D2, ZNF257, APOL5, PCSK5, C8A, MAGED4, TNFRSF11A, FOXN4, RNF183, CALY, GJB4, DGAT2, TMEM31, BARX1, PPP2R3A, CPA6, GAGE2B, KCNK9, TG, NXPE3, ADAM12, IRF4, NPPB, CPLX2, TRIM16, LRRC26, LVRN, MCM10, ANLN, GABRR1, MACC1, FOLR1, PROK1, GPA33, MAGEA1, DMRT2, C2orf66, SRXN1, SERPINI1, CPEB1, H2AC25, N4BP2L1, APOC4, ILDR1, PPP1R1B, TRPV3, PRKCG, XCL1, LDHAL6A, ITGB4, AR, PRUNE2, AGR3, PNPLA1, SEMA3D, CALN1, AQP10, SPAG6, LRFN4, ICAM5, HHLA2, TSPY3, GALNT5, RASGRF1, CBLN4, SULT1C4, FAM177B, PSMA8, HTR3A, CST1, ACSBG2, AJAP1, PCDHGA12, RDH5, SLITRK2, MAGED4B, C12orf56, CACNG4, FOXE3, GLP2R, TGM3, UGT1A4, FZD2, TBX3, SHOC1, CHP2, TAC3, RHOXF2B, FGF9, SPANXC, CXCL1, IL40, ZNF454, SPATA46, TSC22D3, TMEM132D, CD207, GADL1, CDH16, FNDC5, SLC14A2, DLX5, NICOL1, HDGFL1, GLB1L2, STRA6, NPTX1, PYROXD2, CALML6, ROR2, ENOX1, IL13, CXCL6, CD177, HAVCR1, KIF26B, COX8C, CTAG1B, POU2AF2, MLF1, OPRK1, SLC34A3, GNAT2, UAP1L1, GPER1, SMR3B, IL17B, PDK4, CNTN6, LHFPL3, HCAR1, GPHN, SFXN3, TUBA3C, UBL4B, NPFFR2, MAGEA2, PFN2, DPY19L2, C3orf52, CT55, HOXD13, RTP3, HPSE2, TENT5B, MMEL1, KRT12, OR51B5, POLN, C2orf15, VGLL2, TNFRSF17, TCAP, HCRT, DCHS2, GPRIN2, CST2, CNTN1, ADAM9, GNG4, SEC14L3, OTX1, HTRA3, SMIM10, CAGE1, RNF186, FMN1, UBE2QL1, NEIL3, HOXA11, EIF5A2, SORCS3, GSDMA, ZBTB7C, PTGES, NAP1L3, LUZP4, PRSS21, NEXMIF, DNAJB13, PFKFB3, OLFM1, CFAP300, HTR3C, CSRNP3, KIAA0319, KCNMB4, TRPM2, RSPH1, LRRN1, KLK10, BANK1, ZNF492, IFITM5, KCNJ9, LGI2, ERLN, CATSPERB, WNT7B, ZNF560, MBOAT2, CLDN4, ZNF486, CACNA1E, PF4V1, MAGEC3, HMX2, PYDC1, MUC5B, MMP9, PON1, MTHFD1, TNFRSF18, ADORA2B, LGALS12, SAMD15, ZIC2, LEP, KPNA7, GCNT1, H2BC26, BIRC7, PCDHAC1, SOX30, RNF148, NKD1, ACER1, NCR3LG1, KLK11, CST4, SYBU, DAO, CACNA1S, CLPS, ANKRD13B, SNRPN, NWD1, CPNE6, SLC7A4, CD109, LHX3, CDH10, TLDC2, NALCN, SLC4A3, MDGA2, CIP2A, GAGE1, PPP1R36, SCD5, CDHR4, ELAPOR1, BNIP5, ATP6V0A4, FER1L5, ADARB2, SCIN, ABCG2, ZNF280B, SLC2A2, AURKB, TTLL6, ZNF525, VTCN1, PLK1, PITX1, KRT17, ALOX5, GUCY2C, CAMK2A, PIP5KL1, SPMIP9, PDE1C, KIAA1549L, SLC30A8, SPEG, EPN3, RGS4, TRAM1L1, ANKRD7, ABHD1, MYBPC3, SLC17A7, HOXA4, SPSB4, NELL1, ANOS1, NPY5R, STK26, CXCL17, GYS2, NDNF, C1QTNF1, FAM169A, HLA-DOB, TMPRSS6, CPA1, FBXL2, PRAC2, ACSM2A, PCDHA2, KDM8, TMPRSS4, CIDEB, MAGEA9B, GARIN1B, GRIK2, CYP26A1, VCAN, CSF1, BCL11A, CYP4A22, EPS8L1, DMRTB1, DMGDH, MMP16, STYK1, RSPO2, GRAMD1B, ANO4, APOC3, SLC9A3, TSPY2, XAGE2, OR4N4, CCDC183, HGF, SCTR, RBMXL2, OR13A1, SLITRK4, CPEB3, ITPR3, PTCHD3, ADTRP, SLC22A15, CCDC38, IGF2, OXTR, INSL6, KLHL38, LARP6, FOXL1, TXNIP, FOXD3, KCNK3, TFF1, C8orf34, SLC22A25, RHOXF1, AMER1, SLC27A5, KCNH5, CHRNA1, WNT1, B3GALNT1, F12, DNAI1, SULF1, SPINK4, KCNH2, SACK1E, VNN2, MRC2, AUNIP, NUDT6, NPY1R, PTPN13, ACTL8, CDH26, KCNK17, LIMK1, PRSS16, PSG4, HAGHL, GAS2L2, ATP10B, CCL25, EFS, FHDC1, DUSP26, SHOX2, CDK5R2, PPP1R3A, FOXL2, SLC6A3, TEX19, ICAM4, CDH9, ANKRD37, SLC17A8, ABCA12, CDR2L, SLC6A14, MRGPRX3, E2F2, LRP8, ERC2, PDE3A, SLC6A8, CDH18, PPBP, HOXB6, CLMP, F13A1, SRD5A2, TNP1, CR1L, SLITRK1, ALLC, NKPD1, KIF23, TRH, ITGB8, ADH1C, CA9, BARX2, EXPH5, RGS1, TUBB3, MROH2B, CT47A1, TYRO3, NETO2, TRIM54, CERCAM, CT47B1, PTX3, TMEM59L, CCR3, SPATA12, XIRP2, SLC12A2, ASPDH, RSAD2, CEP126, PRIMA1, FBXL13, KLK8, POU4F1, SLC22A16, PRR7, HOXC9, HOATZ, RGS22, TMEM67, GPR37L1, IL17D, KHDC1L, MT1X, TCL1B, PADI3, CILK1, RAD54L, RXFP1, RAB6B, RENBP, DDIT4L, RUMY2, S100A3, PPP2R2C, KRT36, VIPR2, SPTSSB, ANO9, SLCO4A1, ODAM, RBP2, ADIG, DMRTC1B, PLPPR4, CTXN2, COL9A2, COL9A3, ART5, RORC, CYP3A7, PLCH2, PGK2, GRPR, CAPN3, SMIM32, TAC1, CLDN18, SPP2, NRSN2, SLC10A4, COL24A1, BEND5, KLF9, INS-IGF2, TREML4, PGLYRP4, LGALS7, PIP4P2, DPYSL4, SNCAIP, PITX2, FLNC, CKM, MAGEE2, CFAP45, ST3GAL6, MUCL3, SRPK3, MAGEB10, HSD11B1, CRYAB, IBSP, ADRA1A, CSMD2, GOLGA6A, TMC6, LIPH, HPCA, MINAR1, WFDC2, GABRB2, ADH1A, TNNT1, CYP24A1, OVOL1, KCNJ10, TMEM132A, RASSF6, ZC2HC1A, ACAN, UNC5D, SLC2A1, MTCL1, ELF4, DPYSL5, PNMA5, BRINP3, GCOM1, MTMR7, CYP2A6, MMP10, ADH1B, SLC1A7, FFAR2, RBP1, SSX2, IL4I1, ARHGEF16, TFAP2A, FBXO32, ST6GALNAC5, FKBP10, TBX18, GLI3, KCNV1, FSCN1, CT45A5, NEURL1, FRMD1, ADAMTS15, TAFA3, TFAP2E, DDX53, FOXJ1, TSC22D1, PKD1L2, VWA2, SGCZ, GP2, GAST, OXCT1, ZNF677, GAGE10, KREMEN2, TREH, CNGB1, H1-7, GAL, CKMT2, ADGRE1, NXNL2, G6PD, KRT80, FCGR3B, SCRN1, AP3B2, CKMT1A, KCNB1, CEACAM5, NRG3, ARMCX1, FXYD1, DYNC1I1, TRIM46, SCT, SFN, PLTP, MLLT3, TSPY4, PRDM9, SLC16A14, BRINP2, CPNE7, CENPI, EFNA5, CFHR4, ITGB6, ZNF626, LIN28A, RAB3C, STK32A, B3GNT3, RPL10L, TNS4, PAPPA2, EPYC, CENPM, SLC30A2, CR2, AQP9, FGF1, PNCK, KRT79, CYP3A5, APOA4, PPP1R14D, C2CD4C, DCXR, ADCY8, ADH6, UGT8, MYO18B, GPRC6A, ZNF415, ABCC8, CAMK2B, LPCAT1, LCE1C, CRHBP, SPATA6, ARID3A, ZNF320, LIMS3, TERT, ADGRE2, SRPX2, STRIP2, CMKLR2, CTHRC1, SAPCD2, HECW1, CKMT1B, TTYH1, SLC16A11, LRRC52, MAMDC4, FAM167A, YPEL1, FCN2, SST, ADAMTS6, HTR2B, PCSK1, TMCC2, CD7, DSCAML1, RGS16, SFMBT2, GDPD4, SLC17A2, CAPN9, LPCAT4, RUNDC3B, LY96, TENM2, SULT1C2, UST, MSMB, CCNB1, ANXA10, LAMP5, MYEF2, FCGR2B, CD1A, GAGE2E, SSX1, FAM24B, TNNI3, CIDEC, MFAP2, DDX43, RAB38, PRAMEF4, FTCD, CLIC3, BCAT1, ADCYAP1, KIF20A

Column: Table_3.xlsx-Sheet1-gene
Caption: 262 OAGs was significantly correlated with OS of HCC patients in TCGA-HCC cohort ( **Table S3**)  Click here for additional data file
Genes (247): PGAM2, TCEAL2, HOXA7, KIF1A, MAPK15, RPL10L, SLC39A4, TFF1, VCAN, NXF2, GBA3, TNFRSF18, COLGALT2, ENO3, CHST4, SPTA1, HBD, FZD9, COLEC12, POU2AF3, LRRC19, PDX1, UCN2, ANKRD22, CEACAM3, B4GALNT1, CFAP107, ADAM12, PGGHG, CFAP61, CYP2C19, SLC51B, ECEL1, AGPAT4, EDA2R, LAMP5, POPDC3, PTHLH, CFTR, C5orf46, TNNI2, GRIA2, USH2A, CLDN18, MMP3, ADAM11, EYA1, NPY1R, SLC24A5, NOVA1, CLEC2L, CA9, KCTD8, HOXA6, DKK3, HTR1D, TEX101, RTL9, BRINP3, SP8, MMP12, FLNC, GRM8, TRIM31, LILRA4, COL21A1, PLPPR4, DIAPH3, CMKLR2, MAGEA9B, KRT20, ATP1A2, OLAH, STXBP5L, LUZP2, CTAG1B, EFNA5, C9orf152, ZNF711, NLRP14, FUT2, MISP, ASCL1, RIBC2, MCOLN3, POU2F3, SOHLH2, DLK1, PDE6A, STMN3, MCHR1, PCSK1, COL11A1, NTM, NTNG2, IL33R, PSAPL1, CXCL5, CIMAP3, BAGE, SMYD1, SPART, KIF5A, SSX3, CDHR4, DPF1, MYL4, ZNF208, SMTNL2, ST6GAL2, NAALAD2, CPA4, SYT8, UNC13A, NAA11, HCAR1, GRM5, DYNLT2B, BPIFA2, PRTG, KCNT1, FABP6, LILRA3, SPATA18, PLXNB3, NUDT11, TMEM45A, LPA, SYT5, TM4SF19, PGAP4, TESC, GAGE12D, CST2, SOX2, NRCAM, HOXC13, FKBP10, VCX3A, TUBA4B, PDE6C, RET, SPATA31C1, SRD5A2, HMGA2, GAGE2D, ZNF492, KCNH2, RSPH14, KREMEN2, SPEG, VAT1L, XG, SLC30A3, DPYSL4, MAEL, KIAA0319, UGT1A10, HAVCR1, FOXQ1, COL10A1, KCNJ11, DNAH3, TMEM163, CAND2, FCGBP, GRIK4, TMEM63C, SLC5A1, ISL2, KSR2, CYP2W1, GAGE2A, ALKAL2, RNF17, GALNT13, RBBP8NL, POU3F2, GDF10, ABCC8, DPT, SOX9, AMY2A, DIRAS1, SLC22A8, GRIK2, ZG16B, DIRAS2, SLC6A3, CKMT2, COL4A6, TSPEAR, ALDH3B2, BFSP2, GNAZ, SMCO2, ACAN, HTRA3, GPM6A, CALN1, XIRP2, OXT, RHOXF2B, GAGE12J, DLX1, TUBA3C, SH2D5, PAEP, S100A14, CRISP2, ADGRB2, LRP8, GSC, MFAP3L, SHC4, AHSP, TMPRSS5, IBSP, SLC44A5, SLC14A2, SMIM32, SPDEF, SCGB3A1, GP2, UTS2, VSIG1, TNFSF4, P2RY4, FMN2, DDN, GABRR1, CHODL, WT1, CCDC28B, SLC6A14, GAL3ST2, FAM171A2, PITPNM3, CACNA1E, BIRC7, NPPB, LOXL4, JSRP1, COL22A1, SEC14L5, GAGE4, DCAF8L1
